Paper: PMC8505416
Source: Rummagene, which extracts columns of genes from supplementary tables. Genes are given as human symbols even where the study used another organism, and not in the table's order.

Column: 42003_2021_Article_2709.nxml--Gene_symbol
Caption: The explanation of individual genes described below was shown in Table **2**  Gene names and their actual or hypothetical functions based on GeneCards (The Human Gene Database, https://www.genecards.org/)CCR2CCR5CD160CD80DDX5DLG5EPHB6FCGR2AHBBHELLSIL17RAIL18IL1R1IL6RIL7RISG20LAX1LGALS3LILRB1LILRB2LY96MAD2L1RAD51AP1RSAD2S100A8S100A9SNAP25TNFTNFRSF21TRACTUBBUBE2CVEGFA
Genes (33): NCOR2 RSAD2 IL1R1 CCR2 CD80 TNF IL7R LILRB2 VEGFA FCGR2A CCR5 RAD51AP1 DLG5 S100A9 TUBB LILRB1 DDX5 ISG20 IL17RA LGALS3 SNAP25 MAD2L1 S100A8 LY96 TNFRSF21 IL6R HELLS CD160 HBB LAX1 IL18 EPHB6 UBE2C

Column: 42003_2021_2709_MOESM4_ESM.xlsx-Supplementary_Dataset2-FeatureID; 42003_2021_2709_MOESM4_ESM.xlsx-Supplementary_Dataset2-FeatureName
Caption: Supplementary Data
Genes (43): GBP5 CAP1 SSR2 H3-3A ID2 PTPRC OST4 SRSF7 RPL22 RPL5 SRRM1 TXNIP SH3BGRL3 ZNF683 YWHAQ LCK CD2 S100A6 S100A4 ARF1 BTG2 TAGLN2 JAK1 CAPZB YPEL5 S100A10 KRTCAP2 YBX1 RPS8 RPS7 FCGR3A GUK1 RPL11 JUN TPM3 HMGN2 LAPTM5 RPS27 CD52 UQCRH ENO1 CDC42 TENT5C

Column: 42003_2021_2709_MOESM4_ESM.xlsx-Supplementary_Dataset3-FeatureID; 42003_2021_2709_MOESM4_ESM.xlsx-Supplementary_Dataset3-FeatureName
Caption: Supplementary Data
Genes (40): S100A11 JAK1 CSDE1 CAPZB RBM8A ZNF683 ATP5IF1 FCRL6 CAP1 PARK7 CD52 LCK RPS27 LAPTM5 SRRM1 RPL5 TPM3 TAGLN2 RPL11 JUN SSR2 RSRP1 KRTCAP2 TXNIP YBX1 GBP5 SH3BGRL3 UQCRH HMGN2 S100A6 CD2 CD48 S100A4 S100A10 RPL22 MCL1 CDC42 CD53 RPS8 ENO1

Column: 42003_2021_2709_MOESM4_ESM.xlsx-Supplementary_Dataset4-FeatureID; 42003_2021_2709_MOESM4_ESM.xlsx-Supplementary_Dataset4-FeatureName
Caption: Supplementary Data
Genes (48): RPS28 CRIP1 RPS15 EEF1B2 SARAF JUNB GNLY RPS7 RPS12 RPL7A RPS4X TMSB10 S100A4 S100A6 RPL12 S100A10 RPS23 SH3BGRL3 LAPTM5 RPL41 CD52 RPS10 FXYD5 RPL36A RPL22 RPL10A RPS27A RPL11 RPL36 PFDN5 RPL34 RPS27 GZMB RPL32 PABPC1 RPS18 TOMM7 RPS24 RPL21 LGALS1 RPL14 RPL19 RPL10 RPS19 NACA RPS14 RPS9 RPL29

Column: 42003_2021_2709_MOESM4_ESM.xlsx-Supplementary_Dataset5-GeneName
Caption: Supplementary Data
Genes (133): TPST1 HMMR KIF3B FRY TGFBR3 ZNF74 PRSS23 VAV2 RIN1 MYCBPAP SSTR2 SLC22A23 AREG RAD51AP1 CEP126 LENG9 B4GALT4 SLC6A3 SLC17A3 NUSAP1 FCGR3A FBXO43 LRRC1 WDSUB1 TNF LBH CENPW TMEM200B UNC93B1 C21orf58 SPC25 UBALD2 GPR65 AMIGO1 TOB1 ITGB1 NPRL3 MTCL2 MS4A1 MKI67 E2F2 PREPL ZMAT1 NINL MT1G KLKB1 CBX2 TM4SF19 TNPO2 LAPTM4B CDH7 H4C3 TOP2A GARIN1A ARSG NKX3-1 TCEA3 TXNIP LILRA2 FKBP5 NFATC2 HAGHL AGPAT1 CEP170 GLE1 EPM2AIP1 RPTOR C1orf115 BLMH KLHL31 ENDOD1 GPRASP1 DUSP6 UACA C2orf92 RESF1 MAST2 USF3 NCSTN PRICKLE2 KIF15 KLRD1 ACY3 ST3GAL3 ANKRD26 AKIRIN2 STMN1 BTBD2 LTBP2 BTN3A1 CACNA1A TRAFD1 TMEM191B BRD7 ZNF703 YPEL3 PLD3 LRRC56 RECQL5 ETS2 DUS2 ISG20 PKN3 BARD1 SERTAD3 SETDB2 SAMD4B CDC25B NUF2 MESP1 PLEKHF1 PTTG1 DRC2 PLPP2 CERK DEXI AURKB LHX4 SCGB2A2 XRCC3 FMNL2 IL6ST GATA6 NCAPG SETX UEVLD CLSPN RAP1GDS1 PIAS3 HBD PDPR HELLS ZNF439

Column: 42003_2021_2709_MOESM4_ESM.xlsx-Supplementary_Datase6-Gene_Symbol
Caption: Supplementary Data
Genes (156): ARPC4 AGO1 GFM2 USF2 DNAJA1 DUSP14 CAPN12 TUG1 LMO2 APOBR TSPOAP1 PRXL2B MBD3 SKAP2 STIP1 VCAM1 PLBD1 SNAP23 S100A8 TUBGCP5 MTRR GOLIM4 TRRAP PRKD2 CHD3 SNRPA1 GATAD2A MT-ATP8 MORC3 HAUS3 GTF2A1 ALDH3B1 RABL6 ACSL4 TMEM200B SRSF2 SF3B1 NUCLEOLIN COL6A3 DDX39A AMIGO1 ZFTRAF1 SLC35E2B KLHDC2 MT-ND1 CBX6 PRPF39 COG2 NUDC KPNA2 OGT CD300C SPRTN BMF RGS2 CYTIP JAK2 ABCD2 OAT CENPC STAG1 PRRG3 PTPN22 FMNL1 HTT MT-ND3 RPS6KB1 NUP210 EHBP1L1 DNMT3A CRLF1 CAPNS1 ZDHHC24 STYX NOL11 DIS3L TVP23B FASTKD3 ZNF655 THOC1 MYH10 CKAP5 FTSJ1 ZNF92 LGALS1 HSPA4 LDHA CFAP20 CD84 LY96 CA14 TBC1D23 CTPS1 LGALS3 PLAAT2 KMT2D USP14 RBM14-RBM4 MATR3 ARFGAP1 SRSF7 NBEAL2 S100A9 ACBD5 ANXA1 LTB4R MRPS22 MRPL32 SIGLEC10 MARS2 ETS1 CHPF2 TLR4 PABPN1 FGF23 IL17RA POLR2B ZBTB1 NXF1 EIF4A3 COQ10A AMBRA1 DDX5 TMX1 FURIN CTDNEP1 PIP4K2A GBP5 PLEC EXOSC10 LY75 CD79B CERKL TNFSF13B SECTM1 TTYH3 PTEN RINL NARS1 SCAPER PTGR3 RGCC ATP2A3 MANEA MT-ND2 TXNRD1 KLF4 MYH9 DUSP10 CUL2 CELF1 TAGAP SBF2 CALML4 CCR5 YPEL5

Column: 42003_2021_2709_MOESM4_ESM.xlsx-Supplementary_Dataset7-GeneName
Caption: Supplementary Data
Genes (340): PFKM ZBED3 COL1A1 RPS4Y1 PRR5 COL1A2 GNAI1 CPLANE2 TMEM63B MARCKSL1 LZTFL1 HBB PCSK5 SLITRK5 UACA PNKP NR4A3 SPHK1 CD72 COL18A1 TBC1D2B MCF2L SYCP2 RNASEL INSR TNF IL12RB2 EHD3 ZNF185 NPC2 ADRA2B C19orf38 ABCG8 ZNF441 THNSL1 BRDT PTPRF DOHH ELAVL2 GIPC1 SEMA3B GOLGA8A CAVIN2 GSTM3 FAM221B BOK FTL SLC2A13 RGS5 TMSB4Y LYN MTMR4 GPR141 GDPD5 RGCC PLEKHF1 SLC35E1 MAP6 CFAP54 GCNA PTGER1 P2RY1 MED23 C1orf162 TRAFD1 BTBD2 PSTPIP1 APBA3 UPB1 DOK2 GZMM KDM5D ZNF502 PRMT2 EGFL8 PDCD2L NDRG4 PDGFA LAPTM4B ATP1A2 NRN1 STARD10 ANXA6 APOD INKA2 HYAL2 LGR4 POLR3A CALCA MARF1 TMEM131L NEDD4L TAC1 TM2D3 LAX1 LILRA2 ASTL FAM241B TMEFF2 LARGE2 PTGES TLX2 APMAP KIF1A PDLIM2 THAP4 FEZ1 TBC1D25 ANK1 TMED9 UBE3D SMAD1 STPG1 ZNF408 ARMH1 PGA5 SYNPR DRP2 CPLANE1 LMNA GZMK NAB2 LRP11 SYN2 APLF SPON2 CADPS PLEKHH3 ACRBP UNC5D MTNAP1 ID3 PLS3 TSPAN7 RGS4 SLC6A13 ZNF829 SPATA7 PACSIN1 ALDH5A1 RIN1 PTPN6 MERTK NR4A1 CEP170 UNC80 USF1 PCYT2 KANSL1L NEK2 SCAMP5 USP9Y IPCEF1 OR4Q3 MFSD1 EML1 STMN2 SCN11A ZNF354A GPR143 PRPH DENND4C SNCG ZBED6 FBLN7 NPIPB12 SLC14A2 ATP1A1 STXBP2 PGA4 SLC60A1 CDK3 SLC44A2 ABHD17A MBTPS2 MOV10 ACY3 LRRC27 MYO3B ZNF417 TAF4B TTC7B APLP2 LST1 ATP2A1 KCNJ15 TMEM250 RTN1 PML SNAP25 RASSF9 CSK RNF152 NDN CD99L2 NEFM CDK11A ITPKB TMEM47 KCNA1 OSGIN1 CPNE6 PGA3 LMLN N4BP3 LRRC32 TYW2 TEC GCAT MCAM IL1R1 ISL1 RIMS3 ZNF551 MEIS1 FABP7 SLC27A4 TTC8 ABCA3 EFEMP2 SEC14L3 MC1R FCGR3A TPST1 CD9 DISP3 F8A3 SLX4 HBM CPNE5 FGF13 DCN RAPGEF4 GLE1 ASAH1 MUC1 TYSND1 C1orf115 WNT1 CCL4L2 CDC50B TSPAN4 ZFY FANCD2 NHERF1 CPVL RAD54L CACNA1I DPYSL3 IGFBP4 CEP295 HBD TRAPPC3L ZNF449 IQCK GNG11 PLD6 GPR65 SLC17A3 RAB3A SULT4A1 CCDC69 SMAD7 ZSWIM4 PYGL SNX11 SLC5A6 NECAB1 CERCAM GAP43 ETS2 CRYAB SBSPON COL3A1 THBS1 DDX3Y KLRD1 PXT1 TNFRSF21 SERPINB6 TADA2B RMI2 PASK DLG5 LILRB2 SCN10A CDH7 SPAG6 TRIM2 TIMP3 MSH5 TMEM45B AREG KCND3 NME8 POU6F1 FSD1 DUSP6 KANK3 ANKRD33B GTPBP3 LTB SLAMF7 SKIL SCN8A PSAP CDIPT SHPK CLK3 SPAG5 FMNL2 CNTN1 CCDC107 GREM1 MYH3 PLD3 KIF5A POC1A PHF24 SLC38A2 RSAD2 KCTD5 CD244 FOCAD TRIM58 MT3 TICRR PPFIBP1 KCNJ6 IL1R2 UTY CH25H SH3BGR FMO1 EGFL6 CPE COL6A6 UBL4A USP2 NEFL

Column: 42003_2021_2709_MOESM4_ESM.xlsx-Supplementary_Dataset8-GeneName
Caption: Supplementary Data
Genes (340): ABCC10 CDKN1A POMT2 UBE2C PHKA1 SLBP MICAL3 TACR1 INPP5D TXNIP PCDH12 DCAF5 UCN ZNF189 RNF207 GGCT PCNX1 ELMO1 NDC80 TEDC2 IL10RA CDK16 TYMP ANTXR2 ZNF703 ZNF84 F2RL2 HOXA1 HBA1 CCL3L1 DHX58 SPRY1 TTC7B SGSM1 ZNF74 TPX2 TVP23A PCNA TDRD9 TIMP1 CKS2 CD59 ITGA5 NRIP1 RESF1 AMIGO1 RAP1GAP2 GRIN2C COL1A1 CXCR4 USP40 LAPTM4B HBA2 ZNF517 BMP8B PLCG1 C6orf47 C2orf92 ZNF586 CENPU CDCA3 LAP3 LILRB1 TPI1 GSAP SCML2 TBC1D8 E2F5 MX1 ENHO PIGV IL6ST PPFIBP2 TXK CMPK2 HES4 ZFAT CYC1 SYNE2 CST3 BST1 ZNF10 RAB31 TTN ADARB1 GNB4 TUBB LDHB OXCT1 FMNL2 SMC2 CCT8 H3C14 LHFPL2 PLPP2 ALOX5 DDX3X TMEM231 VIT HMGB2 ZNF304 TMEM140 VAV3 PHACTR2 STMN1 NUDT11 TRIO MRPS27 CDCA7L MAD2L1 CD80 NUF2 CKS1B PRAG1 MT1G TTLL3 TLE1 FABP5 FOXM1 IL7R VCAN PPP1R14B TCEA3 STKLD1 CENPS CDCA7 GTSF1 RGS12 RASGRP1 C22orf15 PRDM1 MTFR2 DNAJC9 PLEKHG3 LTBP2 H4C3 ECM2 NHSL2 PAICS RXRA SLC4A11 AKR1C3 PIAS3 CHD9 RNF144B C15orf62 CCR2 TMC6 WDR37 PIGZ QRICH2 RRM2 SLC38A2 FAM86B1 IRF5 NME1 CRACR2A CMTM4 XRCC3 CBX2 CD82 YEATS4 ABO MYCBPAP GATA6 LRFN3 RAD51AP1 ZBTB37 RYR1 TP53I11 EPHB6 GPR75 ACY3 TIFA FRMD4A NINL TPH1 COG5 LRP1 ZNF614 FAM227A DAPK1 DUSP6 SLC25A5 ZNF407 LHX4 H2AZ1 PHLDA2 WDSUB1 TRAFD1 CCDC57 ANKRD28 CCDC183 HJURP TUBA1B ECT2L MYLK MKI67 KLRB1 CD55 PSMD14 CD160 ATP8B3 SPC25 RANBP1 ZNF888 CDH7 CSF1R PHACTR1 MEF2C ARRB1 CDC50B HERC5 CSRP2 ZNF584 TFEB SLC11A1 POLE SLC6A3 VANGL1 THOC3 B4GALT4 KIR3DL1 TOX2 DRC12 PDE4A ABRA LRRC39 MRPL23 FKBP5 SEMA4A CIART CCNE2 PRC1 ZNF600 MCMDC2 AKIRIN2 ALAS1 ST3GAL3 NBPF8 FBXO43 ZFTA HMGN2 AIFM2 BHLHE40 TOP2A PLAAT2 KIF23 KIF14 KLHL31 GALR2 RRM1 SMAD1 H3C7 ATP13A4 CHD3 DEPTOR CHI3L2 PAQR4 INTS14 ASH1L LPCAT2 CENPW L3MBTL1 HPGD AKAP13 PECAM1 ACTRT3 ARSG SH2D3A MAP3K21 AURKB NKX3-1 ACOT7 GPRASP1 LRRC1 LILRB2 BRD7 NFKBIZ SLC47A1 AREG MAFB IFT56 PADI4 PCLAF PKN3 ERC1 VIRMA ZWINT KATNAL2 GOLGA8A LRRC19 TTI1 NME9 GLDC SGK1 S100A8 PTTG1 HK2 TRIM45 CAVIN2 MS4A1 S100A9 BAMBI ZBTB16 ZFP36 TOB1 SLC8B1 DOCK10 DUS2 ACVR1B FBXW9 ELP3 NPC1 MYO5B PDCD1 CENPM ANP32B LYZ FCMR DDIT4L PTGER2 COTL1 GAPDH A2M MORC2 APOBEC3B LYPD3 SPRED2 HBB SLC16A11 CRYZL1 NUSAP1 RAB15 PDIA5 CMKLR1 KIF15 CDCA8 ZNF268 HS3ST3B1

Column: 42003_2021_2709_MOESM4_ESM.xlsx-Supplementary_Dataset9-GeneName
Caption: Supplementary Data
Genes (139): MCM4 FAM169A GATA6 CTSB KCNAB1 C20orf204 IL18 NEO1 CASP5 BEST4 ATP9A C1orf198 TNNT1 TNFSF9 PINLYP IL3RA MTHFD2 PCNA CAMK1 CD1D MYBPC3 HLA-DQA2 SPR ENPP2 ARPC1A TUBB1 CENPA ALPK2 ARPIN LOXL3 CLIC4 LAP3 MAL SPECC1 DOK4 LRP11 CALML4 FBXO5 EPB41L3 MADD VPS13A SCO2 ZNF256 FCGR2A ARPC5 CLEC12B TREML1 ID3 STMN1 DPP3 SIGLEC14 PSRC1 PDE7B SLC22A15 RASD2 CLIC5 ST3GAL6 DRICH1 GUCY1A1 JOSD1 HAPLN3 SPARC BACE1 KCNIP2 VEGFA PRDX3 LRRC19 CCNB2 CTBP2 NMNAT1 GDI2 MCM7 SLC29A1 C19orf44 HLA-DRA INTS7 ZNF571 IFITM3 EPSTI1 STIL WDCP DHFR PLIN5 HSD17B14 IL13RA1 TPBGL UQCRC2 RNASE6 FAM161A RIC3 SULT1B1 OVGP1 MAD2L1 RETN RNF212 ALDH1A1 FCGR3A ZNF35 TPST1 OSBPL1A CD109 MGARP TRIM27 DNAJC10 TCF7 PLPP2 PLD1 PGA4 UBE2L6 ESAM SKA3 NT5DC2 TUBGCP5 NLN MCM5 ZNF331 CYFIP1 LIM2 NCOR2 CREM RNASE2 SATB1 GP1BB ZNF880 ARK2N CALM3 GMPR C1QC NUDT5 IL6R ASF1B TCN2 CLEC1B GRAMD1C PADI4 UACA IL1RN TFEC TUBB

Column: 42003_2021_2709_MOESM4_ESM.xlsx-Supplementary_Dataset10-GeneName
Caption: Supplementary Data
Genes (162): CD83 KLHL9 KLF10 IL18BP IFITM1 UPK3BL1 ATP1B1 VBP1 APBB3 ADGRA2 TGFBI SOX4 ATPSCKMT H2AC19 CATSPERG RAB3D ZFP36L1 GPR171 MOB3A TRMT1 SCPEP1 PTP4A3 NEU1 KHNYN PRKACB CCDC200 BCR HLA-DQB1 PNP EHD4 SLC43A2 RFXAP CCDC88B CTNS OCIAD2 CRKL KLRF1 PSEN1 PSTPIP2 ZNF665 SAMD9 B4GALT7 ZNF573 IFNG DNAH1 CLEC4A GET1 SEC22A CTSS RNF130 WDR11 EHBP1L1 PLEKHA5 CPNE5 GSN SLC16A3 CKAP5 NAP1L5 BCL2A1 NFKBIZ USP21 IER3 MYL12B ITGA1 MAN2C1 VASP MT1E SH2D3C GNL1 RFC5 TBC1D22A APLP2 EME2 TENT5A NQO1 ARL6IP1 IPCEF1 INCENP BAIAP2 PSAP NLRX1 NFKBIA TNFSF12-TNFSF13 LDLRAD4 PIDD1 MYH10 SHISAL2A ADA2 ISG15 MRPL50 EGR1 DUSP3 ARRDC2 MED28 RASGEF1B ELAPOR2 RAB6A UBXN11 SAV1 CDKN1A NAMPT LYN EOLA1 VPS51 HDAC1 ARHGAP12 TAF1A ERP27 LEPROT CATSPERH LMLN UBE2K MXD1 SPDYE6 COMMD4 MYO6 SPNS1 LRBA PPP1R15B MTMR11 DSE SGK1 FMN1 NUDT13 NEK11 NIN KLF11 TIGIT MRPL15 PDGFD SLC16A7 ZFAND5 SLC2A3 RSRP1 IFI44 DUSP6 MAT2B AHR GZMA SLC8B1 CYP2R1 CCNL2 BTBD19 AGAP3 KLRC3 ACTN1 CTSB SCRN3 ZNF407 CD7 SEC24C USP53 LTA4H CACNA2D4 TXLNA CDC73 TCIRG1 SFT2D3 C1D FAM13B TRAPPC1 NPEPL1
